Paper: PMC11969919
Gene lists read by software from the paper's tables and supplementary files (Rummagene). Names were converted to human gene symbols, whatever the organism studied; row order is not kept.

Column: 12864_2025_11521_MOESM2_ESM.pdf-1-ARF5
Genes (10): AXIN2, CPNE9, DBT, DYNC2I2, ENTPD6, FAM117A, FZD6, GSN, HNRNPLL, IDH3A

Column: 12864_2025_11521_MOESM2_ESM.pdf-2-IP6K1
Genes (12): KIF3B, LYRM4, NIPSNAP2, NOTCH4, PEX10, SLC15A1, SLC25A15, SNTB1, STARD9, TCEANC2, TFPI, TMEFF1

Column: 12864_2025_11521_MOESM2_ESM.pdf-5-DNAJC22
Genes (13): DOCK11, DUXA, EIF2AK2, FBXO11, GPATCH2L, H2BC18, HHAT, HHEX, IL2RG, JCHAIN, KIAA1671, KIF27, KLF3

Column: 12864_2025_11521_MOESM2_ESM.pdf-12-LOC508666
Genes (14): LYZ, MARF1, MGST1, MYL4, NR3C2, PCDH17, PHKA1, POMC, PRELID3A, PRICKLE1, PRSS2, RBM15, RBM18, RPS6KB1

Column: 12864_2025_11521_MOESM2_ESM.pdf-13-S100A13
Genes (10): SEC16B, SFXN5, SIGLECL1, SYNGR2, THAP5, TTLL5, TTPAL, TUBA4A, VAMP5, WDR7
